Gene lists read by software from the paper's tables and supplementary files (Rummagene). Names were converted to human gene symbols, whatever the organism studied; row order is not kept.

Genes (23): AFP, AKNA, ALDH3B2, APBA1, APOA1, APOA2, APOB, APOH, DDX60, FAM111A, FBXO33, GATA1, LGALS13, LGALS14, LGALS16, LRRC8A, MTTP, NIBAN2, P2RX5, PDZK1, PLG, TTR, TXN2
Column: cells-14-01229.nxml-Table_1-Gene

Paper: PMC12384434
